Source: Rummagene, which extracts columns of genes from supplementary tables. Genes are given as human symbols even where the study used another organism, and not in the table's order.

Genes (16): A2M, C4A, C4B, C5, C8B, C8G, C9, F11, FGB, FGG, PLG, PROS1, SERPINA1, SERPINC1, SERPIND1, SERPINF2
Column: 12882_2023_Article_3103.nxml--Gene_Name
Caption: We further performed GO analysis and KEGG analysis with the 1**2**  Differentially expressed proteins in complement and coagulation cascades signaling pathwayA2MSERPINA1SERPINC1C8BC9SERPIND1F11FGGC4BC8GFGBC5C4APROS1PLGSERPINF2

Paper: PMC10029243
